Paper: PMC7387492
Source: Rummagene, which extracts columns of genes from supplementary tables. Genes are given as human symbols even where the study used another organism, and not in the table's order.

Column: 41598_2020_Article_69228.nxml--Gene
Caption: as target genes of TFs, which may control their mRNA expression. URA predicted FOXA3, HNF**4**  Transcription factors (TFs) predicted to control the expression of target gens induced during rifampin (RIF), rifabutin (RFB) and rifapentine (RPT) treatment in hepatocytes that further regulate drug metabolism networks were identified by upstream regulator analysis tool in IPA softwareFOXA3HNF4αNR1I2NR1I3NR3C1RXRα
Genes (22): CYB5A, CYB5D2, CYB5R5, CYBA, CYBRD1, CYP11A1, CYP2A13, CYP2A6, CYP2A7, CYP2B6, CYP2C19, CYP2C8, CYP2C9, CYP2S1, CYP2W1, CYP3A4, CYP3A43, CYP3A5, CYP3A7, CYP4V2, CYP7A1, CYP7B1

Column: 41598_2020_Article_69228.nxml--Gene_1
Genes (17): AKR1A1, AKR1B1, AKR1B10, AKR1B15, AKR1D1, ALDH1A2, ALDH1L1, ALDH3A1, ALDH5A1, ALDH6A1, ALDH8A1, ASPRV1, ENPEP, EPHX1, ERAP1, MASP1, NQO1

Column: 41598_2020_Article_69228.nxml--Gene_2
Genes (16): CPA4, CPO, CPVL, GSTM2, GSTT2B, PHEX, SCPEP1, SULT2A1, UGT1A1, UGT1A10, UGT1A3, UGT1A4, UGT1A5, UGT1A8, UGT1A9, UGT2B15

Column: 41598_2020_Article_69228.nxml--Gene_3
Genes (13): ACSL6, ACSM2B, ACSM3, ACSS1, BHMT, GLYAT, HNMT, LPCAT4, LRAT, NAA15, NNMT, SAT2, TRMT10A
